Source: Rummagene, which extracts columns of genes from supplementary tables. Genes are given as human symbols even where the study used another organism, and not in the table's order.

Genes (7): C2, C3, C4A, C5, C6, C7, FUT1
Column: 41523_2022_470_MOESM6_ESM.xlsx-GSEA_MCF7-MSigDB_COLLECTION; 41523_2022_470_MOESM6_ESM.xlsx-GSEA_TNBC-MSigDB_COLLECTION
Caption: to the identification of ~17 K differentially regulated genes (Fig. 7a and Supplementary Data **5**)  Supplementary Data 5

Paper: PMC9399095
